Gene lists read by software from the paper's tables and supplementary files (Rummagene). Names were converted to human gene symbols, whatever the organism studied; row order is not kept.

Genes (101): ABCC2 ACCS ACTR2 ADGRB1 ALG13 ANKS6 AP1G1 BLOC1S5 BMAL2 C5 CCDC150 CCDC30 CCDC66 CCDC91 CD109 CD40 CGREF1 CSTPP1 DECR2 DEPDC5 DMXL2 DNHD1 DOCK8 DPP9 ENDOV EPS15L1 ERBB2 FAM193A FANCA FGGY FYB1 G2E3 GDPD4 GMEB1 GOLGA4 GPHRA GSDMB HIRA HIVEP3 HORMAD1 HSD11B1L HSD17B6 IL1RAP INO80C KCTD20 LARS2 LRRC69 MDM4 MFF MICAL2 MISO1 MLLT10 MTFR1L MYL6 MYO7A NAPSA NME6 PAFAH2 PARN PDZD7 PGBD1 PIGC PLAGL1 PLEKHH3 POLN POMT2 PRR4 ROBO3 RPL22 SAP30BP SCFD1 SCP2 SIPA1L1 SIPA1L2 SKP1 SLC22A4 SLC35D2 SLC9D1 SMIM7 ST7L SYVN1 TCF7L2 TM2D1 TMEM255B TMEM268 TMEM44 TMEM50B TNRC6B TRMT2B ULK4 USP53 YIPF6 ZBTB24 ZDHHC9 ZGRF1 ZMYND8 ZNF142 ZNF226 ZNF696 ZSCAN25 ZSCAN32
Column: elife-90683-fig6-data8.xlsx-DMSO_L22KO_vs_NT_MXE-geneSymbol

Genes (66): ABHD11 ACCS ADAM8 AMT APBB3 ARHGAP27 ARSA ATPAF2 B9D1 BTN3A3 C1QTNF6 CC2D1B CCDC157 CDCA3 CKB CREBRF DENND6B DGKA DHRS1 DYNC1LI1 FAHD2A FAM174C FCSK FKRP FUS GALT GORASP1 HDAC7 HSH2D ING4 IRAG2 LFNG LIN37 LLGL2 MAPK12 MICALL2 MYO18A NCF1 NDUFAF7 NEMF OGG1 OLFML3 PCK2 PDHB PITPNM1 PMM1 PPFIA3 PPIL2 PROSER3 PTPN18 RAD52 RAPGEF3 RASGRP4 RHBDF2 RIPOR1 RPP21 SEPTIN3 SHFL SSR2 TANC1 TEDC2 TNFRSF14 TYMP UBE2V1 ZCCHC8 ZSWIM7
Column: elife-90683-fig6-data8.xlsx-DMSO_L22KO_vs_NT_RI-geneSymbol

Genes (90): ADA2 ADAMTS10 AFMID ALDH1L2 ANXA6 ARHGEF10 ARL4A BTN2A2 BTN3A3 CACNB3 CARMIL2 CCDC12 CCHCR1 CD244 CDC45 COPS7B CYB561 DAG1 DCUN1D2 DEF8 DIP2A DNA2 DRAP1 DUSP12 E2F5 EEF1D EMID1 FAAH FAM193B FCHO1 GUK1 HDAC7 HSH2D IP6K2 ISG20 JKAMP LDHD LRRC27 LRRC41 METTL15 MIER3 MTHFSD MYADM MYRF NAP1L4 NPEPPS NPRL2 PAM PDE1B PIP5K1C PLEKHH2 PLXND1 PMM1 POMZP3 POP4 PRICKLE4 PSRC1 QPCTL RAB34 RABL2A RABL2B RAD51C RPL22L1 SCNN1D SEC31A SEC62 SECISBP2 SH3TC1 SIRPB2 SLC14A1 SLC25A10 SLC66A2 SLC7A6 ST6GALNAC6 SYN1 TCF4 TLE4 TMEM120A TMEM147 TMEM150A TMEM216 TOM1L1 TRPV2 TTC7B UNC79 WDR54 YPEL5 ZDHHC11 ZNF706 ZNF707
Column: elife-90683-fig6-data8.xlsx-C16_L22KO_vs_NT_A3SS-geneSymbol

Genes (73): APBA2 APEX1 BCL2L11 BCLAF3 BDH2 BECN1 CACTIN CARD19 CD44 CLPTM1 CPM CSPG5 DAG1 DNAI4 DNHD1 DPP7 ERI2 HCLS1 HOOK2 IP6K2 LLGL1 MATCAP1 MECR MGAT4B MLXIPL MRPL42 MTHFSD NMRAL1 NPIPB5 NUB1 OGFOD3 PACRGL PCBP4 PHC3 PLAU PLEKHG4 PLEKHH3 PLXNB2 POLL POLM POLR2G POMT1 RABL2B RAPGEFL1 RFC5 RFX5 RNF170 RPS6KL1 RUFY4 SCAPER SEPTIN1 SLC17A9 SLC22A16 SLC2A4 SPATA18 STARD9 STK40 STOX1 TBC1D8 THBS3 TMEM230 TP53I3 TPCN1 TRMT2B TROAP VARS2 WDR35 WWC1 XRRA1 ZC3H11A ZNF180 ZNF695 ZNF839
Column: elife-90683-fig6-data8.xlsx-C16_L22KO_vs_NT_A5SS-geneSymbol

Genes (566): AAK1 ABCB9 ABHD8 ACACB ACAD10 ACADVL ACBD6 ACP2 ACTMAP ACTN4 ADGRE2 ADGRF3 ADGRL1 ADGRL3 AFF3 AFMID AGAP4 AGO3 AGPAT5 AK9 AKNA ALPK1 AMIGO3 AMMECR1L AMPD2 ANK2 ANKAR ANKRD23 ANKRD24 ANKRD26 ANXA2 AP2A2 ARFGAP2 ARFGEF2 ARHGAP12 ARHGEF1 ARHGEF7 ARL6 ARMC10 ARMC6 ARMH3 ARPC1B ATG13 ATG7 ATP2A2 ATP5MG ATP6V1D ATXN3 AUP1 BACE1 BBS2 BBS4 BCL2L11 BCLAF3 BDH2 BLOC1S6 BMF BOD1L1 BRAP BRME1 BTRC BUD23 C14orf93 C17orf58 C19orf44 C4orf33 CABIN1 CAMK1 CAPN10 CATSPERE CCDC116 CCDC122 CCDC138 CCDC149 CCDC15 CCDC7 CCM2 CCND3 CD244 CD300A CD44 CD46 CD53 CDK19 CEP290 CEP57L1 CES3 CHD1L CHEK1 CIITA CLASP1 CLHC1 CNOT10 CNOT2 CNTRL COL23A1 COMMD6 COMTD1 COPS5 CPLANE1 CPNE9 CPOX CRADD CREM CRTC1 CRYBG3 CS CSF2RA CSPP1 CTBP2 CTC1 CTNNAL1 CYB561D1 CYRIA DAG1 DCTD DCUN1D4 DEF8 DENND4C DEPDC4 DERL1 DHX57 DMTF1 DMXL1 DNAH1 DNAJC1 DNHD1 DPEP2 DPYD DRC4 DUSP18 DZANK1 E2F7 EBAG9 EED EEF1D EIF3H EIF4G1 ELMOD3 ELOF1 EMID1 ENOSF1 ENOX2 EPG5 ERBIN ESRRB ETHE1 EXOC3 EXOSC8 FAM111B FAM120B FAM151B FAM185A FAM221A FAM228B FAM53A FASTKD1 FBRS FBXL13 FBXO4 FBXW9 FCGR2A FCHO1 FGD2 FKTN FNIP2 FNTB FOXN2 FOXP2 FRS2 FYN GANC GDE1 GGA1 GLI4 GLYCTK GMPPA GNPDA2 GOLT1B GPSM3 GRB10 GSN HCK HDAC7 HEATR6 HECTD1 HFE HIRA HIVEP3 HLA-DQB1 HMOX2 HPCAL1 HPS4 HPS5 HSD17B6 HUWE1 ICE2 IFFO1 IFNGR2 IFT172 IFT80 IFT88 IGF2BP2 IGFLR1 IL17RC IL17RE IL20RB INPP1 INPP4A INTS7 IP6K2 IRF3 ITGB5 KANK1 KATNAL2 KCNG1 KCNQ1 KIAA0753 KIAA1191 KIF1B KIF3A KREMEN1 LARP1B LEKR1 LILRA1 LMCD1 LRRC40 LRRC41 LRRC63 LRRC8B LRRFIP1 LRRFIP2 LRWD1 LSS LYPLA1 LYRM1 LYSMD4 MAN2B1 MAN2C1 MAP2K4 MAP4K1 MAP4K2 MAPDA MAPK12 MAPK6 MARK2 MATR3 MCMDC2 MCRIP2 MDM4 MEI1 MEIS1 MELTF METTL25 METTL8 MFAP3 MICU2 MIOS MITD1 MKS1 MRC2 MRPS2 MSTO1 MTBP MTF2 MTFP1 MTG2 MVB12A MX2 MYH10 MYO7A NAA38 NAAA NAB1 NABP2 NADSYN1 NAE1 NBPF9 NECAP2 NFKB2 NFRKB NIBAN1 NIT2 NLGN2 NLRC5 NMT2 NOD1 NOSTRIN NPIPA1 NPM2 NQO2 NR2C2 NRL OBSCN OCEL1 OGFRL1 OSER1 P3H4 PACRGL PAK4 PALB2 PALS1 PAPLN PARP8 PATL2 PC PCBP3 PCBP4 PCGF5 PCGF6 PCK2 PCMT1 PCNX1 PCOLCE PCSK7 PDE4DIP PEG3 PGAP1 PGAP2 PHACTR1 PHF1 PHKB PIEZO2 PIGX PISD PKD1L3 PLAGL1 PLCG2 PLD3 PLD4 PLEKHG4 PMM1 PNPLA8 POC1B POFUT2 POGLUT3 POLB POLL POLM POMT1 PPARGC1B PPM1N PPOX PPP1R12C PPP1R3E PRDM2 PRELID3A PREPL PRKAB2 PRLR PRMT7 PRR14 PRXL2B PSMB7 PSMD6 PSME3IP1 PTCD2 PTCH1 PTPN4 PTPRC PUM2 PXYLP1 QTGAL QTMAN RABEPK RAD51AP1 RAD51D RANBP17 RANBP3 RASGRP2 RBM23 RBM25 RCHY1 RCSD1 RDH11 REL REPS1 RFESD RFWD3 RFX3 RHBDF2 RHPN1 RIC8B RMC1 RNF144B RNF34 ROBO3 RPE RPH3AL RPL22 RPS6KB2 RPS6KL1 RSKR RTN4 RXRA SAMD13 SAP30BP SCAMP5 SCNN1D SEC31B SECISBP2 SEMA4D SETD2 SFI1 SH2B1 SH3TC1 SIGLEC12 SIMC1 SIRPB1 SIRPG SLAMF9 SLC12A2 SLC22A15 SLC24A1 SLC25A14 SLC25A19 SLC25A25 SLC25A29 SLC25A39 SLC29A3 SLC2A9 SLC35G1 SLC3A2 SLC66A2 SLC6A9 SLC9B1 SLFN11 SMAD2 SMAD5 SMPDL3A SMTN SNAP23 SNX1 SPATS2L STOML1 STRN4 STT3A SUCO SUGP2 SUMF1 SUOX SYCE2 SZRD1 TAF1C TAF1D TAF5L TASOR2 TASP1 TBC1D1 TBC1D32 TBC1D4 TBC1D5 TBCEL TBX20 TBXAS1 TCF7L2 TCTN1 TCTN2 TEDC1 TET2 TFDP1 TFDP2 THTPA TJP2 TKFC TM7SF3 TMC6 TMEM116 TMEM14B TMEM150A TMEM163 TMEM185A TMEM234 TMEM44 TMEM63A TMEM63B TMEM94 TNRC6C TNS1 TOP3A TOP6BL TP53I11 TPCN1 TPRA1 TRAPPC8 TRDMT1 TRIM26 TRIM3 TRIM9 TRMT2B TRPM2 TSKS TSLIG1 TSNARE1 TSPAN32 TTBK2 TTC39C TTYH2 TXK UBA2 UBAP1 UBAP2L UBE3B UBN2 UQCC6 UQCRH USP19 USP2 USP28 USP35 USP36 UTP25 VARS2 VAV2 VEZT WASHC2C WASHC3 WDR27 WDR49 WDR54 WIPF2 WWP1 XRRA1 XYLB ZCCHC8 ZDHHC13 ZDHHC17 ZDHHC23 ZDHHC3 ZFYVE26 ZFYVE9 ZHX3 ZMYM1 ZNF133 ZNF141 ZNF177 ZNF195 ZNF26 ZNF280C ZNF283 ZNF331 ZNF354A ZNF395 ZNF397 ZNF438 ZNF484 ZNF497 ZNF517 ZNF532 ZNF562 ZNF567 ZNF613 ZNF619 ZNF638 ZNF655 ZNF707 ZNF763 ZNF772 ZNF778 ZNF780B ZNF789 ZNF805 ZNF93 ZNG1F ZSCAN25 ZSCAN32
Column: elife-90683-fig6-data8.xlsx-C16_L22KO_vs_NT_SE-geneSymbol

Genes (59): ACP2 AFF3 ALDH7A1 ANXA2 ATG4D ATG7 C1orf162 CABIN1 CASP6 CCDC180 CCDC7 CD99L2 CDKL3 CFAP70 DHDDS DPEP2 E2F7 FXYD5 GINM1 GRK3 HECTD1 HORMAD1 IFFO1 ITIH4 KIF27 MDM4 MTNAP1 MVB12A NBPF12 NPL NUMA1 NUP35 OCEL1 OPA1 PAPLN PCCB PHF5A PLB1 POLR2J PPFIBP2 PPIL3 PSMA4 RAD1 RBM23 RBM6 RPL22 SLC12A6 STARD9 TBC1D32 TFRC TLE1 TROAP TSLIG1 UPF1 WASF3 WDR27 ZCWPW2 ZMYND11 ZNF23
Column: elife-90683-fig6-data8.xlsx-C16_L22KO_vs_NT_MXE-geneSymbol

Genes (56): ACADVL ADARB1 C2CD2L CAPRIN2 CCDC24 CELSR3 CFAP157 CRACR2B CUTA DNM1 ESPN F12 FXYD6 GLYCTK HHLA2 HSH2D HYI IQSEC2 IRF5 ITIH4 JAML LIME1 MAPKBP1 METTL17 MPO MUTYH MYRF NAPA NDRG2 NPRL2 ORC2 PER1 PFDN5 PICK1 PILRB PLCD1 PMM1 POLM PRKAG1 PTBP1 RBM39 RBM6 RCHY1 RGS2 SLC6A9 SPAG4 SPAG8 SSC5D TMEM106A TRA2A TRPT1 TSNAXIP1 U2AF1L4 VPS51 WDR70 ZNF789
Column: elife-90683-fig6-data8.xlsx-C16_L22KO_vs_NT_RI-geneSymbol

Genes (106): ADCY7 AGTRAP AK1 AMZ2 ANKLE1 ANKRD18B ANXA6 ARL4A ARTN ATP10D BTN2A2 BYSL C14orf93 CAMKK2 CAPRIN2 CCDC163 CCDC18 CFAP119 CHCHD6 COPS7B DAG1 DCAF8 DDT DNAJC17 DPCD DTX2 DUSP12 E2F5 EFEMP2 EIF2A EPHB6 FAM111A FAM135A FXYD5 GALT GARIN5A GGCX GHRL GPR35 HIPK1 HIPK2 HM13 HROB HSD17B1 IKZF4 INO80D INTU JKAMP KIF9 LDHD LTK LY9 LYPLAL1 METTL26 MORF4L2 MTFR1L MYO19 NMNAT3 NR1H3 NSMCE2 NUP214 P2RX6 PABPC1L PARPBP PATL2 PDE1B PDLIM7 PELI3 PLEKHH3 POMZP3 POP4 PRSS36 PTBP1 RAB34 RABL2A RAD51C RBM23 RBM42 RIOX2 RPS9 RTN2 S100A6 SCNN1D SENP2 SLC43A1 SLC4A8 SLC52A2 SMPD4 ST7L TBC1D25 TIMM17B TMEM120A TMEM147 TMEM44 TNPO3 UNC79 XRN1 YJEFN3 YPEL5 ZBTB35 ZC3H14 ZNF195 ZNF227 ZNF607 ZNF619 ZNF707
Column: elife-90683-fig6-data8.xlsx-L22KO_C16_vs_DM_A3SS-geneSymbol

Genes (59): ACTMAP AKTIP ARHGEF40 ATXN2L BUD23 CARD19 CD44 CSPG5 DCUN1D4 DOC2A EFCAB13 ELMOD3 FAM193A GOLGA1 GRN HCLS1 INPP5B ITPRID2 LY9 MAGIX MRPL43 MSTO1 NABP1 NMRAL1 NRP1 NUMA1 OGFOD1 PACRGL PIGG PLEKHG4 PLK4 PNISR POLL PRPF38A RABL2B RFC5 RNPEP ROBO3 SAMD9L SERHL2 SIGIRR SLC25A22 SLC37A4 SMUG1 STOX1 TMEM128 TNIP1 TP53I3 TRIM3 URI1 USP37 USP54 VPS29 WDR4 WWC1 ZC3H11A ZDHHC3 ZNF354B ZWINT
Column: elife-90683-fig6-data8.xlsx-L22KO_C16_vs_DM_A5SS-geneSymbol

Genes (765): AACS AAK1 AARSD1 ABCB8 ABCC2 ABCD4 ABI1 ABI2 ACACA ACACB ACADVL ACAP2 ACBD5 ACSF2 ACSL4 ACSS2 ACTMAP ACTN4 ADA ADAM10 ADAM15 ADAMTS14 ADAMTS6 ADAMTSL5 ADD1 ADD3 ADGRE2 ADGRL1 ADGRL3 AFMID AGAP4 AGAP5 AGBL5 AGPAT5 AHCYL2 AHI1 AIRIM AK9 AKT2 ALAS1 ALG13 ALG8 ALMS1 ALPK1 AMDHD2 AMN1 ANK2 ANKAR ANKMY1 ANKRD10 ANKRD36C ANKS6 ANTKMT AOAH APBB3 APP ARFGEF2 ARHGAP32 ARHGEF10 ARHGEF10L ARHGEF11 ARHGEF6 ARHGEF9 ARID1B ARIH2 ARMC6 ARPC1B ARRB2 ARTN ASAP2 ASB1 ASIC1 ASNS ASS1 ATG13 ATG4B ATG7 ATL2 ATP10D ATP5MG ATP9B ATXN3 ATXN7 B4GALT4 BAIAP2 BBS9 BCAT2 BCL2L11 BCS1L BICDL1 BIRC6 BLTP1 BPNT1 BRAP BRD10 BRD9 BRPF3 BTBD10 BTBD8 C11orf21 C12orf56 C12orf75 C14orf93 C16orf86 C19orf44 C1orf159 C4orf33 CA7 CABIN1 CACNA2D4 CADM1 CAMKK2 CANX CAPRIN2 CARD8 CASP10 CASP7 CBFA2T2 CCDC112 CCDC14 CCDC150 CCDC170 CCDC180 CCDC57 CCDC66 CCDC7 CCNL2 CCT7 CD151 CD1D CD320 CD44 CDC42SE1 CDKN2A CEP164 CEP170 CEP192 CEP250 CEP57L1 CEP78 CERS5 CES2 CFAP119 CHD1L CHD6 CHEK2 CHFR CIB3 CIITA CIMAP1B CIRBP CLASP1 CLHC1 CLSTN3 CMC1 CMC2 CNOT2 CNOT7 CNOT9 COL23A1 COL24A1 COMMD6 COX17 CRTC2 CRYZL1 CSMD3 CTBP2 CTSB CUL5 DAG1 DCAF10 DCAF5 DCAF7 DCAF8 DCTD DCUN1D4 DDHD1 DDIAS DENND3 DENND6A DGKG DHRS11 DIP2A DIXDC1 DMPK DNAAF11 DNAH1 DNAJC16 DNHD1 DOP1A DPEP2 DPP9 DPY19L4 DRC4 DSN1 EAF1 EBAG9 EBPL EDA2R EDC3 EEF1D EFCAB13 EIF4A2 ELF2 ELL2 ELMO2 ELOC ELP2 ELP6 EMB EMID1 ENDOV ENKD1 EPB41 EPG5 EPHA1 EPHB6 EPS15L1 ERCC8 EXOG EXOSC1 FAM111A FAM13A FAM151B FAM221A FAM222B FAM227B FAM228B FARS2 FBXL5 FBXO4 FCRLB FER FGF11 FGFR3 FGGY FLAD1 FMO4 FNIP2 FNTB FOXP2 FPGT FRS2 FYN GAB1 GADD45A GALNT18 GALNT6 GBGT1 GGT1 GIGYF2 GIPR GLI4 GLYCTK GLYR1 GMPPA GPAA1 GPHRA GPRASP3 GPSM3 GRAMD1B GRAP GSDMB GUF1 GXYLT2 HACE1 HACL1 HAUS1 HDAC10 HDLBP HINFP HM13 HNRNPA1L2 HNRNPC HROB HUWE1 ICA1L ICE2 IDE IDUA IFI27L1 IFT172 IFT88 IFTAP IL18 ILK INIP INO80C INTS14 INTS4 IP6K2 IQCB1 IQCH IRAK1BP1 IRF3 IRF9 ISL2 ITGB1BP2 ITGB4 IZUMO4 JAML KANK1 KATNIP KCNG1 KCNQ1 KCNQ3 KCP KCTD17 KCTD20 KDM1B KDM8 KIAA0753 KIF1B KIF24 KIF3A KLHDC4 KLHL23 KLHL24 KLRG1 KMT2C KNL1 KNSTRN KRT8 KXD1 LAIR1 LARP1B LARP4 LDLRAP1 LETMD1 LILRA1 LILRA2 LIPT1 LRRC28 LRRC37A3 LRRC37B LRRC56 LRRCC1 LSM14B LTK LY6E LYPLA1 LYRM1 LYSMD4 MACF1 MAK MAP3K20 MAP3K7CL MAP4K3 MAPK12 MAPK6 MASTL MATR3 MBD1 MCEE MCM9 MCOLN2 MCTP1 MCU MCUB MDC1 MDM4 MECP2 MECR MEF2C MEI1 MEIOB MEIS1 METTL15 METTL23 METTL8 MFHAS1 MICAL1 MICOS10 MICU2 MINDY3 MIS12 MKRN2 MKS1 MOB3A MS4A3 MSTO1 MTAP MTBP MTMR2 MTRF1 MTRR MUC19 MYH10 MYNN NAA20 NAB1 NACC2 NADSYN1 NAXD NBPF9 NCALD NCAPG2 NCF2 NCOA1 NCOR1 NDUFAF6 NEIL2 NEK1 NFATC2 NIBAN1 NIN NLRC5 NLRP1 NME6 NMT2 NOC2L NOL6 NOTUM NPHP4 NPM2 NQO2 NR1H3 NR2C1 NSRP1 NSUN6 NUF2 NUP62 NUP93 NVL OAT OBSCN OFD1 OGFRL1 OGG1 OSBPL1A OSR2 OXNAD1 P3H4 PACRGL PAPLN PAQR6 PARP8 PARPBP PAXX PBRM1 PC PCBD2 PCGF6 PCK2 PCM1 PCMT1 PCMTD2 PCNX2 PDCD2L PDE4D PDE4DIP PDPR PFDN5 PFKFB4 PGGHG PHACTR1 PHF1 PHF14 PHOSPHO2 PHYKPL PIF1 PIGO PIGT PIGX PIKFYVE PISD PITPNA PKIB PLA2G4B PLCB4 PLD3 PLEKHG4 PLK3 PLXNB1 PNISR PNPLA6 POGZ POLG POLL POLR3C POMT1 PPA2 PPARA PPARGC1B PPHLN1 PPM1A PPM1N PPP2R3C PPP6R3 PRKAB2 PRKD3 PRLR PRMT2 PRR14 PRRC2B PSMA8 PSME3IP1 PSTK PSTPIP2 PTAR1 PTK2 PTPRA PUM2 QPRT QTRT2 RAB23 RAB4B RABL2B RAD54L RAD9B RANBP17 RANBP3 RAP1B RAPGEF2 RAPGEFL1 RBM12B RBM15 RBM23 RBM41 RBM6 RCBTB2 RDH11 REPIN1 REXO1 RFESD RFWD3 RHOC RILP RINT1 RNF135 RNF34 ROBO3 ROGDI RPS6KA4 RPS9 RSPH3 RTF2 RTN2 RUVBL2 RWDD3 SAMD13 SAMD8 SAP30BP SAXO4 SCAPER SCMH1 SCNN1D SCRN3 SEC31A SEMA3F SERGEF SETD9 SFI1 SFMBT1 SFXN2 SFXN5 SGO1 SH3TC1 SH3YL1 SHFL SHISA5 SIGIRR SIMC1 SIN3A SIPA1L1 SKP1 SLC19A2 SLC24A1 SLC25A13 SLC25A14 SLC25A17 SLC25A35 SLC27A1 SLC27A2 SLC29A3 SLC2A9 SLC30A6 SLC35D4 SLC35G1 SLC43A1 SLC49A4 SLC4A11 SLC66A3 SLC7A6 SLFN11 SMPD4 SMPDL3A SMTN SMUG1 SNX13 SNX15 SNX21 SPART SPATA20 SPEF2 SPG11 SPTAN1 SRBD1 SRD5A3 SRRM1 SSR2 SSX2IP ST3GAL6 ST6GALNAC4 ST7 STARD3NL STAT5B STEAP3 STK3 STOML1 STON1 STPG1 SUCO SUN1 SUPT20H SUSD1 SWT1 SYCP2L SYNE1 TAF1A TAF1D TANK TAPT1 TARBP2 TASOR2 TBC1D25 TBC1D32 TBC1D5 TBL1XR1 TBX19 TBX20 TCF7L2 TCTN1 TDP1 TEDC1 TERF1 TEX264 TFDP1 TFDP2 THRAP3 THTPA TIMMDC1 TIRAP TJP2 TKFC TLE1 TM7SF2 TMA16 TMBIM6 TMCC1 TMCO4 TMEM116 TMEM147 TMEM14B TMEM161A TMEM175 TMEM218 TMEM254 TMEM263 TMEM44 TMEM63B TMEM87B TMEM94 TMPO TRABD TREM1 TREM2 TRIM65 TRIM66 TRIQK TSEN15 TSKS TSLIG1 TSNARE1 TTC39C TUBGCP6 TXNL4A TYK2 TYMP UAP1L1 UBAP1 UBE2V1 UBE3B UBN1 UEVLD UHRF2 UQCC6 UQCRC2 USP10 USP13 USP28 USP3 USP40 USP43 USP53 UTP25 VEZT VIT VMP1 VPS29 VPS8 WASHC2C WDPCP WDR20 WDR45 WIPF1 WWC1 XPNPEP3 XPO5 XPR1 YIPF3 YPEL5 ZBTB49 ZBTB7B ZC3H11A ZC3H4 ZDHHC13 ZDHHC20 ZDHHC21 ZDHHC23 ZFAND1 ZFTA ZFX ZFYVE26 ZMAT3 ZMYM4 ZNF100 ZNF133 ZNF142 ZNF177 ZNF195 ZNF207 ZNF253 ZNF264 ZNF266 ZNF280C ZNF283 ZNF286A ZNF324B ZNF337 ZNF346 ZNF397 ZNF430 ZNF490 ZNF559 ZNF562 ZNF565 ZNF568 ZNF573 ZNF589 ZNF638 ZNF652 ZNF655 ZNF687 ZNF691 ZNF692 ZNF707 ZNF782 ZNF789 ZNF880 ZNF93 ZNHIT6 ZSCAN20 ZSCAN32 ZSWIM4
Column: elife-90683-fig6-data8.xlsx-L22KO_C16_vs_DM_SE-geneSymbol

Genes (102): ACCS ACD ADAM15 AIRIM AKR7A2 ANKFN1 ANKS6 ARSA ATG4B BMAL2 BRCA1 C1orf162 CABIN1 CARD8 CCDC24 CDKL3 CELF1 CGREF1 COA8 COPS7A CRPPA CTSB DAB2 DAP3 DDX55 DLST DSN1 E2F3 ELMO2 ENDOV ESCO1 FAM135A GATAD2A GCC2 GRB10 HEATR5A HNRNPC HORMAD1 INO80C IQCH KCNH4 KLHL23 LRRC69 LYPLA1 MBTPS1 MDM4 MLLT10 MRNIP MTA1 MTFR1L MTHFSD NFAT5 NLRC5 NLRP1 NME6 NPRL3 NSRP1 OGDH OSBPL2 PDPR PHF7 PIAS1 PILRB PLAGL1 PLEKHA2 PLEKHH3 POLN POU2F2 PRDM8 PRMT5 PUM2 PUS7 RALGPS1 RAP1B RBM23 RPS6KC1 RPS7 SH2B2 SKP1 SLC9A8 SLC9D1 SMPD4 SYVN1 TAF1D TBC1D4 TCFL5 TIPIN TMEM225B TNRC6A TRA2A UBR4 USP53 VAV3 VEGFA VEGFB VILL VPS16 VPS33A ZCWPW2 ZDHHC24 ZGRF1 ZNF571
Column: elife-90683-fig6-data8.xlsx-L22KO_C16_vs_DM_MXE-geneSymbol

Genes (93): ADCY4 AIF1 ANKZF1 AP1G2 ATAT1 ATG16L2 ATXN2L B9D1 BCKDK BEST1 BIRC5 C2CD2L CAMKK1 CAPRIN2 CARMIL2 CCDC24 CELSR3 CLN3 COPS6 CPNE1 DDIT3 DENND6B DNHD1 DOCK2 DOCK6 EGFL8 ESPN FAM174C FBF1 FBXL6 FMO4 FXR1 FXYD6 GDPD3 HARS2 HAT1 HCN3 HEMK1 HSH2D ITSN1 LFNG LIN37 MAP7D1 MAPK12 MED23 MFF MFSD2A MIB2 NAGK NEMF NIT1 NOTCH4 NPRL2 NUP54 PCNX2 PDCD2L PITPNM1 PLXNB3 PTBP1 PTPN18 RAPGEF3 RASGRP4 RBM5 REX1BD RFC5 RHBDF2 RIPOR1 RNF213 RUNDC3A SBNO2 SEPTIN3 SLC17A9 SLC6A9 SLC7A6 SMOX SPAG4 SPNS2 STARD3NL SULF2 SUN1 SYVN1 TCF7 TEDC2 TMEM52 TRMT1 TTC31 TTLL3 TYMP WDR45 WDR70 ZC3H14 ZCCHC8 ZNF653
Column: elife-90683-fig6-data8.xlsx-L22KO_C16_vs_DM_RI-geneSymbol

Paper: PMC11057873 (part 2 of 2)
